Paper: PMC13634566
Source: Rummagene, which extracts columns of genes from supplementary tables. Genes are given as human symbols even where the study used another organism, and not in the table's order.

Column: mmc3.xlsx-All_Venn_Fig_1G-mGM572-GST_50
Genes (50): KDM5A BUD13 NSRP1 GPATCH8 POLR1F NKAP TMPO RBM8A GNG7 RAB2A EIF2S2 ATAD5 APEX1 GUCY2F HSPA4 UBE2V2 SLC25A11 DNAJA2 DDX41 WDR82 KRT26 SERPINE2 TPT1 GPX4 GPATCH4 DCAF11 EPRS1 ANKRD11 ACADM ALDH1B1 DHX15 GMPS ISG20L2 CFAP20 PNN RAB7A EEF1B2 FXR1 TCP1 GSTA1 HIP1 RAB14 IDH3G ATRX AKAP9 PPP2CA ARCN1 LTV1 SEPTIN7 DRG1

Column: mmc3.xlsx-All_Venn_Fig_1G-mCtrl-GST_26
Genes (24): DNAJB6 FBXL4 LCN2 SAFB PLXNC1 CPSF6 CDC42BPB THOC2 SURF6 MKI67 NUP85 SNRNP40 CNEP1R1 OGDH MT-ATP8 MAP4 RALY CCDC43 WDR46 MAP3K19 MED12 CCDC167 UPP2 SERF2

Column: mmc3.xlsx-All_Venn_Fig_1G-mCtrl-GST_mGM572-GST_139
Genes (131): SRSF4 DDX3Y RPL13A DENR RPL35A PRDX4 SCN2A ACADS DDX21 RRP1B GSTA4 SFSWAP FBLL1 ELAVL1 PDGFRB CAPZB CDK11B DDOST MAP1B EMG1 SNRPB RPSA FBL H3-3B RPS12 DDX46 PSIP1 DTD1 PPIG H2AZ1 SNRNP27 EIF2A TUBB MYL12B SRSF10 U2AF1 PCBP2 BOD1L1 NMT1 RPLP0 HMGN2 PRMT1 SND1 PUM3 NDUFA10 DYNLL2 PYGM TAOK1 RPS28 EEF1A1 ACOT13 MECP2 MRRF LUC7L FABP5 RPS27 SREK1 CSRP3 U2AF2 BRD9 EWSR1 RAP1B MT-CO2 H2AC13 IMMT SLC16A1 KLHDC4 DDX51 PTRH2 PPIL4 SRRM2 EBNA1BP2 IGF2R EZR CSRP1 RBMX2 PRPF38A PUF60 TUBA1C TUBB2B RSRC1 MYBBP1A TMA7 RPL23 EDF1 PRP4K HNRNPD PRPF38B RPL9 NOP2 CBX3 H1-6 FOLH1 CEP290 RSRC2 GSTM5 SART1 RAB6A DDB1 GNAI2 USP42 ARF1 RPL34 RPL8 PIN4 RBMXL1 EIF3C HNRNPAB IFT122 HNRNPH2 PTBP1 RRS1 RSL1D1 PINX1 CDK13 RAC1 LUC7L3 DLAT SDHA BCLAF1 CCDC80 WDR83 DDX39A RBM17 RPS27A FTSJ3 NIFK PFKL DNAJA1 ELOA RPS26

Column: mmc3.xlsx-All_Venn_Fig_1G-hC1ORF127-GST_22
Genes (22): GATM LACRT TGM3 PIP4K2A BRD2 WDR5 CAT RABGEF1 CSTA PRPF40B HSPE1 NKAPD1 S100A16 CDSN CASP14 LPCAT2 FTL HOGA1 NIPSNAP3A SREK1IP1 CEP120 APBB2

Column: mmc3.xlsx-All_Venn_Fig_1G-hC1ORF127-GST_mGM572-GST_7
Genes (6): RP9 TAF3 CASQ1 SRP14 SERBP1 RPS17

Column: mmc3.xlsx-All_Venn_Fig_1G-hC1ORF127-GST_mCtrl-GST_mGM572-GST_16
Genes (16): SMARCA2 ABCF1 ARGLU1 MDK MED19 SRRM1 BRD7 ILF3 NUCKS1 RBBP6 RPL22L1 GNL3 LARP7 PTN BRD4 NOL12

Column: mmc3.xlsx-All_Venn_Fig_1G-hCtrl-GST_133
Genes (132): GLO1 PDLIM5 TRIM63 PRDX3 EIF3A PGAM1 PRDX5 WDR1 OTUB1 TST SEC22B POPDC1 DYNC1H1 CAP2 HNRNPF TRIM4 TMOD1 FABP3 TXNDC5 ADPRHL1 CS ITIH2 HSPB2 LGALS3 VCP HNRNPH1 COL6A1 TRIM28 AFG3L2 F13A1 FHL2 ARL6IP5 TAGLN TALDO1 AGT GRHPR FGB CTNNB1 MYL7 DDX39B MAGED2 CPT1B XRCC6 SRSF12 FTH1 MYH14 PHB1 ALDH9A1 UTS2 ARHGDIA PSMC3 MT-CO1 PRKAR1A AGL UNC45B AHNAK NPEPPS UQCR10 MYOZ2 CLIC4 CANX NDUFB9 RAB6B MATR3 CAP1 PARP1 SSR4 PSMB3 OLA1 ACOT1 P4HB XRCC5 GSTO1 HINT1 FSCN1 RNH1 FDPS MYBPC1 NES ARHGAP1 NNT SUCLG2 PSMD6 EIF4A3 HNRNPH3 NDUFS2 RPN2 SDHB PDK1 CAMK2D ILF2 CCDC152 DNAAF11 CAPN1 TLN1 PSMC6 SPTB RPL37A HBM CYB5R3 RTN4 TFRC GNAI1 PLEC VCL FN1 PRSS3 ANXA11 SEPTIN9 ETFA XPO1 PPP2R1A CLIC1 PGM1 IDH1 ETFB NDUFV2 FARP1 KPNB1 ARF4 SMYD1 UGDH RAP1A CFL2 RPA1 EHD4 PRKACA APOBEC2 SEPTIN2 KPNA3 PSMD14 RARS1

Column: mmc3.xlsx-All_Venn_Fig_1G-hCtrl-GST_mGM572-GST_13
Genes (13): RPN1 ATP5PB CCT2 SYNCRIP CCT5 UBA1 CCT7 RAB11A PPP1CB AK1 MGST3 CKB PSMD3

Column: mmc3.xlsx-All_Venn_Fig_1G-hCtrl-GST_mCtrl-GST_6
Genes (6): SSB ATP5MK UGP2 ANXA3 LDB3 AKR1B1

Column: mmc3.xlsx-All_Venn_Fig_1G-hCtrl-GST_mCtrl-GST_mGM572-GST_57
Genes (57): PDHA1 RPS9 FHL1 HADHB IDH2 RAN PREP TGM2 RPL18A EIF5A EEF2 RPL28 EEF1D RPL15 EIF4A1 CCT4 RAB1B PCBP1 DHX9 HNRNPM SLC25A12 TUFM RBMX RACK1 CCT3 HSPA9 RPS3 PFKM HNRNPA0 EEF1G PDHB NDUFS3 RPL21 MAP1A RPL10 LMNB1 RPL30 NDUFS1 VDAC3 HNRNPU RPS11 ACAA2 SLC8A1 HNRNPL HADHA DSTN CCT6A ATP5PO MYL6 DDX17 MYO1C IDH3A RPS6 ATP5F1C HNRNPA3 RPS27L ALYREF

Column: mmc3.xlsx-All_Venn_Fig_1G-hCtrl-GST_hC1ORF127-GST_155
Genes (149): MYH2 LAMA4 SRPK2 MANF HNRNPR H3C13 FAM133B HBG2 LYZ MYH13 TUBB SLC25A6 CYC1 CAVIN1 H2BC21 H2BC13 TNNT3 A2M GANAB H2AC14 ALDH7A1 PSMB5 SLC4A1 S100A9 TRA2B YWHAQ COL1A1 ARF3 FLNA COL2A1 ALDOC BTF3 RSBN1L LAMB1 PRP4K TF BLVRB COL6A3 HBA2 AEBP1 PLBD1 YWHAE H3-7 UBA52 RPS18 SNRPN SRSF11 DNAI7 PBXIP1 PAICS PFKP FABP1 CSTB DPYSL2 SERPINB12 LMNA HSPA6 SELENBP1 APOB MYL1 CDK11A DCN AFP ARL6IP4 MT-CO3 KRT18 HK1 LAMC1 YWHAG TUBB2A HBB MYL12A H2AZ2 EDA GLOD4 RUVBL1 MYL11 SRSF5 KPLCE IDI1 AP2M1 PTCD1 TUBB4A COL12A1 TUBB6 KCTD12 TTR AZGP1 MYL2 NID1 SLC4A3 TPM3 NPPA MYOM1 OGN TUBA1A ITIH1 PRDX6 AHSG ANXA5 SRSF1 S100A8 FGG MB SRSF6 H1-10 RPSA2 PGD DLD SRL BGN GLRX HSPA1B MT-CO2 LGALS1 BLTP3A MYH8 ANXA6 TUBA1B ATP5MF H2AC21 TMEM65 ANXA1 BTF3L4 COL14A1 CKMT2 DSC1 ENO2 CHTOP SF3A3 COL1A2 CPS1 SERPINA1 MYL9 CHD3 CRYAB SPTAN1 ACTA1 YWHAB VCAN ATP1A3 PLCB1 HDGFL2 SORBS2 PIP LCN1 LAMA2 DSG1 LDHB

Column: mmc3.xlsx-All_Venn_Fig_1G-hCtrl-GST_hC1ORF127-GST_mGM572-GST_16
Genes (16): SNRPG ENO3 C1QBP SPATA7 SLC25A3 TXN RPL12 ASPH PDIA4 TJP1 YWHAZ MDH2 DECR1 SNRPF NHP2 SSRP1

Column: mmc3.xlsx-All_Venn_Fig_1G-hCtrl-GST_hC1ORF127-GST_mCtrl-GST_11
Genes (11): RNPS1 SPTBN1 RPS5 SRSF7 SRSF3 CKM ARG1 RPL36 ARHGEF17 LTF RPS15

Column: mmc3.xlsx-All_Venn_Fig_1G-hCtrl-GST_hC1ORF127-GST_mCtrl-GST_mGM572-GST_199
Genes (198): RPS8 SON RBM25 GSTP1 RPL5 NUCLEOLIN ACTB MYH9 LYAR NOP56 RRBP1 RPL27 UQCRC2 ENO1 H1-5 FRG1 GDI2 HSPD1 RPS4X GAR1 RPL31 RPL14 UQCRFS1 MYH6 RPL7A NACA SUB1 FAU THRAP3 SFPQ RPL7 CCT8 ATP5F1B RPS14 FIP1L1 CAPZA2 FUS RPL27A HSP90AA1 NONO NPM1 RPL29 HSPA8 PHB2 ZC3H4 HMGB1 PRDX2 RPS13 RPL32 RPL11 DPYSL3 LDHA TCOF1 TPI1 HBZ C1orf35 ACTG1 KTN1 MYL3 RPL35 GSTM3 PDIA3 RPS23 RPL10A PKM PPIB CLTC EIF5B FLNC RPL38 DSP RPS24 SNRPE HSP90AB1 MDH1 LLPH TBC1D10B HSPA5 DEK HNRNPC H1-1 VIM ACIN1 RABL6 GSTM1 ANXA2 MYH10 SNRPD3 RPL26 MYH4 RPS3A ACAT1 TTN PYGB RPL19 RPL4 H4C16 U2SURP RDX FKBP3 CFL1 MACROH2A1 MSN NOP58 BRD3 METAP2 GYG1 PRPF40A SLC25A4 ATP5F1A LUC7L2 SERPINH1 COX5B LANCL1 H1-0 SEC62 MYBPC3 CALR YBX1 MYH3 RPS7 PPIA RPL3 UQCRC1 RPS16 EEF1A2 DLST MTDH RPS25 ACTN1 RPL23A HNRNPA1 H1-2 TPM1 CHD4 SLC2A1 RPL13 RPL24 HP1BP3 SFN ACO2 ATP1B1 PRDX1 GSTM2 TNNI1 ACTC1 ACTN2 HNRNPK RPL17 SNRNP70 RPS15A HMGB2 PA2G4 SRSF2 TUBB4B EIF1AX PGK1 RPL6 GAPDH PDIA6 FH SLC25A5 TRDN UBE2L3 AP3D1 JUP MACROH2A2 CASQ2 HSPB1 NAP1L1 TNNT2 RPL22 KNOP1 ALDOA NOP10 SNRPD1 ATP2A2 RPL18 VDAC1 TOP1 DKC1 RPS20 HNRNPA2B1 H1-4 MYL4 RBM39 RPS2 MYH7 CBX5 SNRPD2 H1-3 HDGFL3 BANF1 HSP90B1 VDAC2 ATP1A1 LRRC59 DES

Column: mmc3.xlsx-iBAQ_FC_3_Venn_Fig_1H-m127_140
Genes (133): VDAC3 GSTA4 KLHDC4 DDX17 HSPA4 CFAP20 PSMC1 CCDC80 CLTC MT-CO2 EIF2S2 TMPO RPL28 GSTM2 ISG20L2 DPYSL3 SPTBN2 DDB1 BANF1 ACAT1 RPL9 PPIA HNRNPA0 HNRNPH1 SNRPG PINX1 RPS23 ACADM LTV1 RPL12 BCLAF1 DDX39A RAB1B RP9 BRD9 RDX RAB11B GSTM4 UQCRC2 POLR1F MGST3 PPIB GSTM1 TUBA1C ASPH YWHAZ SLC25A3 PRP4K RPN1 DSTN EIF4A1 CCT5 GPATCH8 SEPTIN3 PHB2 TCOF1 TPT1 WDR83 RAC1 KDM5A NSRP1 ANKRD11 RAB4A ABCF1 WDR82 SNRPD1 ACTN2 EEF1B2 GNG7 RAPH1 PYGM CCT7 DDX3Y EZR GPATCH4 GYG1 DHX15 SNRPD3 FBL CFL1 SERBP1 TUFM CCT4 FXR1 UPF3B CDK11B HSPA9 TCP1 PSMD3 IMMT RPL35A RAB14 SYNCRIP PDIA3 GSTM5 SNRPN TUBB2B DDX41 IDH3G RPL38 PPP2CB MYO18A ATAD5 SLC25A11 APEX1 ARCN1 ENO3 EIF5A DNAJA2 CALR ATP5PB HNRNPR TBC1D10B FBLL1 GNAI2 GSTP1 MSN RRBP1 PTRH2 METAP2 C1QBP ATP5PO PUF60 HNRNPA1 RPN2 SNRPE HNRNPA3 AK1 RBM8A HNRNPD PRPF38A ATRX MLLT1

Column: mmc3.xlsx-iBAQ_FC_3_Venn_Fig_1H-h127_52
Genes (51): CDSN FTL NKAPD1 SREK1IP1 DSP SON RPL24 LPCAT2 WDR5 CSTA FAM133B PRPF40A ARL6IP4 BRD3 MED19 GAR1 LARP7 DEK NUCKS1 CSTB RPL7 MDK HDGFL2 RBM25 NOP56 NOP58 NIPSNAP3A ARGLU1 TNNI1 JUP HSPE1 SRRM1 HOGA1 RPS15 KPLCE TRDN RPL35 AHNAK PIP4K2A NOL12 CASQ2 GATM LACRT MYL9 HMGB1 THRAP3 CASP14 SUB1 CEP120 H2AZ2 S100A16

Column: mmc3.xlsx-iBAQ_FC_3_Venn_Fig_1H-h127_m127_17
Genes (17): BRD4 SRSF11 NACA SERBP1 CASQ1 SRP14 SSRP1 NOP10 RPS17 SNRPF TAF3 RBBP6 SMARCA2 NHP2 CIROZ RABL6 DKC1
